Source: Rummagene, which extracts columns of genes from supplementary tables. Genes are given as human symbols even where the study used another organism, and not in the table's order.

Genes (15): YKT6, HKDC1, FAM241B, SUPV3L1, POLM, AEBP1, OGDH, DDX56, GCK, DBNL, SLC25A16, ZMIZ2, POLD2, PPIA, HK1
Column: DOM-27-4469-s002.xlsx-Supplementary_Table_3-Supplementary_Table_3_Gene_mapping_of_genome-wide_significant_SNPs_identified_in_the_BMI-adjusted_GWAS_of_prediabetes_in_QBB; DOM-27-4469-s002.xlsx-Supplementary_Table_3-Unnamed_1

Paper: PMC12232356
